Gene lists read by software from the paper's tables and supplementary files (Rummagene). Names were converted to human gene symbols, whatever the organism studied; row order is not kept.

Genes (5): EZH2, GABARAPL2, SLC3A2, TIMP1, TP53
Column: 41598_2024_Article_84135.nxml-Table_1-Gene_name

Paper: PMC11698874
